Gene lists read by software from the paper's tables and supplementary files (Rummagene). Names were converted to human gene symbols, whatever the organism studied; row order is not kept.

Genes (12): ANKRD11 CHD7 CREBBP EP300 INSR JAG1 NIPBL PEX7 PRMT7 PTDSS1 TREX1 ZEB2
Column: 13073_2023_1268_MOESM1_ESM.docx-4-SGA-related_genes
Caption: Patients participated in this study were recruited through the China Neonatal Genomes Project (CNGP; NCT0393**1**)  Additional file 1: Additional method. The inclusion criteria of the China Neonatal Genomes Project (CNGP). Table S1. Uniparental disomy (UPD) types and disease associated with growth failure. Table S2. The matching results of cases and controls for gestational age, sex, and whether the pregnant mother had gestational hypertension by matching (PSM). Table S3. Characteristics of SGA newborns with different genetic diagnosis. Table S4. The OMIM diseases and detailed developmental phenotypes for SGA-related genes. Table S5. The OMIM diseases and the relevance of disease to underdevelopmental abnormalities for non SGA-related genes. Table S6. The OMIM diseases and multiple organs or systems involved for syndromic genes. Table S7. Monogenetic variants result. Table S8. Characteristics of SGA newborns with different monogenic variants results. Table S9. Chromosomal abnormalities result. Table S10. The risk genes identified based on the gene burden test. Table S11. The baseline information of the SGA-model generation dataset and the SGA-validation dataset

Genes (20): ABCC8 ACTA1 ANK1 COL7A1 F8 G6PD GBA1 GCDH KCNJ11 KCNQ2 LAMA3 LAMB3 MMUT MTM1 NOTCH1 PCCA PHOX2B RPS19 SERAC1 TAF2
Column: 13073_2023_1268_MOESM1_ESM.docx-5-Gene

Genes (12): ANKRD11 CHD7 CREBBP EP300 INSR JAG1 NIPBL NOTCH1 PHOX2B PRMT7 TREX1 ZEB2
Column: 13073_2023_1268_MOESM1_ESM.docx-6-Gene

Genes (32): ABCC8 ACTA1 ANK1 ANKRD11 CHD7 COL7A1 CREBBP EP300 F8 G6PD GBA1 GCDH INSR JAG1 KCNJ11 KCNQ2 LAMA3 LAMB3 MMUT MTM1 NIPBL NOTCH1 PCCA PEX7 PHOX2B PRMT7 PTDSS1 RPS19 SERAC1 TAF2 TREX1 ZEB2
Column: 13073_2023_1268_MOESM1_ESM.docx-7-Gene

Paper: PMC10717355
